Paper: PMC3131398
Gene lists read by software from the paper's tables and supplementary files (Rummagene). Names were converted to human gene symbols, whatever the organism studied; row order is not kept.

Column: pone.0021867.s001.xls-Table_S1-Unnamed_1
Caption: the acquired MS and MS/MS data 187 different proteins representing 176 spots were identified (**Table S1**)  Differentially expressed proteins identified in kidney cancer sample. Stage-related alterations in kidney cancer-Identification of protein targets with 2D-DIGE coupled mass spectrometry. No. at Figure 1, spot ID on consensus master 2D gel; DB accession*, official SwissProt accession number; Protein name; Protein Score; Ratio, ratio pT1 /control, ratio pT2 /control, ratio pT3 /control; Trends, max pT1 with 2 subgroups, max pT2 with 2 subgroups, max pT3 with 2 subgroups, x = mapping corresponds to the groups; Protein MW, theoretical mass; Protein PI, theoretical isoelectric point; Peptide Count, total number of peptides for identification using mass spectrometry; Sequence coverage, sequence covarage in percent; Sequence coverage ms ms, sequence coverage in percent defined by MS/MS data; Sequence coverage ms ms sig, sequence coverage in percent defined by significant MS/MS data; Ions score; Peptides with ions score, number of sequenced peptides with an ion score; Peptides above identity threshold, number of peptides above identity threshold; Peptides above homology threshold, number of peptides above homology threshold; Rms error, peptide mass error tolerance. SwissProt database v56.1 human taxonomy; cut off score>56 with p-value<0.05, search parameters: MS/MS ion search, enzyme: trypsin, variable modifications: carbamidomethyl (C), oxidation (M), peptide mass tolerance: ±50 ppm, fragment mass tolerance: ±0.45 Da, max missed cleavages: 1. *all entries contain _HUMAN extension.(XLS)  Click here for additional data file
Genes (103): A1BG ACAA1 ACADM ACADS ACOT1 ACOT2 ACSL1 ACTA1 ACTB ACTC1 ACTG1 ACY1 AHCY ALDH18A1 ALDOB ANXA4 ARPC5 BHMT BHMT2 BPHL C6orf58 CALB1 CALB2 CALD1 CAPG COTL1 COX5A COX5B CRYAB CYCS CYP21A2 DECR1 DHX9 ECH1 ECI2 ETFA ETFB FABP1 FABP5 FABP7 GALM GANAB GATD3 GATM GPX3 GSTA1 GSTA2 GSTO1 GSTP1 HADHA HADHB HBB HBD HDHD2 HEBP1 HIBCH HK1 HMGB2 HRG HSPA9 HSPB1 IDH3A IMMT KHK KRT7 KRT8 LDHA NHERF1 NIT2 NNMT NQO2 OAT OGDHL ORM1 PBLD PHB1 PRDX3 PSME2 PYGB PYGL RAN RCN1 SARDH SCGN SCN2A SCRN1 SEC13 SERPINA1 SLC25A6 SND1 SPAG1 TGM2 TPM1 TPM2 TPM3 TPM4 TPMT TUFM UCHL1 UQCRC1 UQCRC2 VDAC1 VDAC2
